Source: Rummagene, which extracts columns of genes from supplementary tables. Genes are given as human symbols even where the study used another organism, and not in the table's order.

Genes (14): BMP2, BMP4, CALR, CANX, COL1A1, COL1A2, EIF2AK3, GAPDH, HSPA5, LRP4, LRP5, LRP6, MESD, P4HB
Column: v358.xml-Table_4-Clone

Paper: PMC7615836
